Source: Rummagene, which extracts columns of genes from supplementary tables. Genes are given as human symbols even where the study used another organism, and not in the table's order.

Genes (10): DDX20, NECTIN4, USP1, PTMA, ATP1A2, STX12, MTF2, SZRD1, PBX1, PTPRU
Column: 12672_2024_941_MOESM2_ESM.xlsx-Sheet1-Unnamed_2; 12672_2024_941_MOESM2_ESM.xlsx-Sheet1-Unnamed_3

Paper: PMC11018599
